Gene lists read by software from the paper's tables and supplementary files (Rummagene). Names were converted to human gene symbols, whatever the organism studied; row order is not kept.

Genes (7): KNG1, A2M, FGB, MMP1, AHSG, FGG, FGA
Column: 12864_2022_Article_8798.nxml--gene
Caption: primers was based on sequences obtained from the RNAseq and is shown in Table **1**  Primers designed for Charybdis japonica and used for real-time PCR analysisFGBAHSGFGAA2MCaspFGGKNGAdcy3MMP1Beta -actin

Paper: PMC9373360
